Source: Rummagene, which extracts columns of genes from supplementary tables. Genes are given as human symbols even where the study used another organism, and not in the table's order.

Genes (1699): A1CF A2ML1 ABCA12 ABCA13 ABCC1 ABCC12 ABCC2 ABCC6 ABCD1 ABHD16B ABHD17C ABHD8 ABTB2 ACBD7 ACER3 ACKR3 ACP7 ACSF2 ACTL6B ACTL8 ACTN1 ACTN2 ACVR1C ADA ADAM17 ADAMTS15 ADAMTS4 ADD2 ADGRF1 ADGRF4 ADGRG1 ADGRG2 ADGRV1 ADH7 ADORA1 AGO2 AGO3 AGPAT4 AGR2 AGTRAP AHNAK2 AIF1L AIFM3 AJAP1 AK5 AKNAD1 AKR1B15 AKR1C4 ALDH1L2 ALDH3A1 ALDH3B1 ALG11 ALK ALOX12B ALOXE3 ALPK2 ALPP ALX1 AMBP AMN AMTN ANKLE1 ANKRD1 ANKRD2 ANKRD33 ANKRD34B ANLN ANO1 ANO3 ANXA2 ANXA8 ANXA9 AP1M2 APBA2 APCDD1L APLP1 AQP10 AQP12A AQP12B AQP5 AQP9 AREG ARHGAP11B ARHGAP4 ARHGEF19 ARHGEF25 ARL14 ARL4C ARL9 ARMC8 ARSJ ARSL ART3 ASPH ASPNAT ASPRV1 ATAD3A ATAD3B ATP11A ATP1A3 ATP1B3 ATP2B2 ATP2B3 ATP4A ATP6V1C2 AWAT2 B3GNT3 B3GNT5 B3GNT7 B4GALNT1 B4GALT2 BAIAP2L2 BARD1 BARX1 BATF2 BCAS1 BCAT1 BCHE BEST1 BICC1 BIRC7 BMAL2 BMP4 BMP7 BNIP1 BOD1 BOLL BPIFA2 BRDT BRME1 BRS3 BRSK2 BST2 BTBD16 BTF3 C11orf86 C11orf87 C12orf56 C12orf75 C14orf39 C19orf33 C1QL4 C1QTNF12 C1QTNF3 C1orf105 C1orf94 C5orf34 C6orf118 C6orf132 CA1 CA10 CABLES2 CABYR CACNG3 CACNG4 CALCA CALCB CALCR CALHM6 CALML5 CAMK2N1 CAMKV CAPN8 CAPSL CARD10 CARD14 CARD9 CARMIL3 CASP5 CAV2 CAVIN4 CBARP CBS CBY2 CCBE1 CCDC15 CCDC169 CCDC177 CCDC18 CCDC3 CCKBR CCL18 CCL25 CCL26 CCL28 CCL5 CCL8 CCN6 CCNA1 CD109 CD1A CD2 CD24 CD38 CD3D CD7 CD70 CD80 CDC20B CDC25B CDC25C CDC6 CDCA7 CDCA7L CDCP1 CDH10 CDH13 CDH18 CDH4 CDH7 CDHR3 CDK2AP1 CDK5R2 CDK6 CDKN2A CDKN2B CDSN CDX1 CDX2 CEACAM18 CEACAM5 CEACAM6 CELA3A CELF4 CEMIP CENPF CENPL CEP20 CEP97 CFAP20DC CFAP251 CFAP45 CFAP47 CFAP57 CFAP77 CGAS CGB7 CGB8 CGREF1 CHAT CHD7 CHI3L1 CHMP1B CHODL CHORDC1 CHRM3 CHRNA2 CHRNA5 CHRNA9 CHRNB4 CHST11 CIAO2A CIBAR1 CILP2 CIMAP1C CIMIP2C CIT CKAP2 CKAP4 CKMT2 CLCA2 CLCF1 CLCN5 CLDN16 CLDN19 CLDN4 CLDN6 CLDN9 CLEC2L CLEC4D CLEC4E CLGN CLIC3 CLMP CLVS2 CMTM8 CNGB3 CNIH2 CNR1 CNTNAP2 COA7 COL11A1 COL11A2 COL17A1 COL26A1 COL2A1 COL4A6 COL8A1 COL9A1 COL9A2 COL9A3 COMP COPZ2 CORO2A COTL1 COX6B2 COX7B2 COXFA4L3 CPA2 CPA4 CPLX2 CRABP2 CREG2 CRISP2 CRYAA CRYBG2 CRYGN CS CSAG2 CSAG3 CSF2 CSH2 CSMD3 CSPG5 CSTB CT45A1 CT45A2 CT45A3 CT45A5 CT45A6 CT83 CTAG1B CTAG2 CTCFL CTHRC1 CTSE CTSV CTTN CTTNBP2 CWH43 CXADR CXCL10 CXCL11 CXCL14 CXCL17 CXCL6 CXCL8 CXCL9 CXCR6 CXXC5 CXorf49B CYP17A1 CYP24A1 CYP26B1 CYP2D6 CYP4F11 CYP4F3 CYRIB DACT1 DAGLA DAND5 DAPK2 DBNDD1 DCAF8L1 DCAF8L2 DCUN1D5 DDC DDIAS DDIT4 DDX53 DERL3 DEUP1 DGAT2 DGKG DHCR24 DHCR7 DHDH DIAPH3 DIPK1A DIRAS1 DIRAS2 DKK1 DKK3 DKKL1 DLGAP3 DLK2 DLL3 DLX2 DLX3 DLX6 DMC1 DMRT1 DMRT3 DMRTA2 DNAH11 DNAH14 DNAH3 DNAI1 DNAJC6 DOC2A DPF1 DPP4 DPYD DPYSL5 DRC11 DRC7 DRD2 DSC1 DSC2 DSC3 DSE DSG3 DSPP DUSP15 DUSP9 E2F7 E2F8 ECT2 EDNRA EEF2 EFCAB13 EFHC2 EFNB2 EGF EGFR EGLN3 EGR4 EIF2AK2 EIF3D EIF3E EIF5A2 ELF5 ELFN1 ELFN2 ELOVL3 ELOVL6 EMX1 EN1 EN2 ENO1 ENTREP3 EPB41 EPDR1 EPHA2 EPHA8 EPHB2 EPHB3 EPHX4 EPN3 EPO EPOP EPPK1 EPS8L1 EPSTI1 ERAS ERCC6L EREG ERICH4 ERN2 ESM1 ESPN ESRP1 ESRRB ESYT3 EVPL EVPLL EXOSC3 EYA1 EYA4 F2 F2RL1 F7 FA2H FABP5 FADS3 FAM131B FAM131C FAM133A FAM167A FAM174B FAM216B FAM217B FAM25A FAM89A FAM90A1 FANCE FAR2 FAT2 FBLL1 FBN1 FBN3 FBXO2 FBXO41 FBXO43 FBXO44 FBXO5 FBXW10B FCGBP FCGR1A FCGR3A FCHO1 FERMT1 FEZF1 FFAR4 FGB FGF19 FGF21 FGFBP1 FGFR3 FGL1 FHAD1 FHL2 FITM2 FLRT2 FLVCR2 FMN2 FMR1NB FNDC1 FOLR3 FOSL1 FOXA1 FOXB1 FOXD1 FOXG1 FOXJ1 FOXL1 FOXL2 FOXN4 FOXQ1 FOXRED2 FPR2 FREM1 FSCN1 FSTL5 FTCD FUT3 FUT5 FXR1 FXYD3 FZD10 FZD6 FZD9 GABBR2 GABRA1 GABRA2 GABRA3 GABRG2 GABRG3 GABRQ GABRR1 GABRR2 GAGE1 GAGE12D GAGE12J GAGE13 GAGE2B GAGE2C GAGE2D GAGE2E GAGE8 GAL GALE GALNT14 GALNT5 GAP43 GAS2L3 GATA4 GBP1 GBP6 GCG GCGR GCLM GCM1 GCNT3 GDF1 GDPD2 GGH GINS3 GJA1 GJA3 GJB3 GJB4 GJB5 GJB6 GJB7 GLDC GLI1 GLI2 GLP1R GLT8D2 GLTPD2 GNB3 GNG4 GNGT1 GOLGA7B GOLIM4 GOLT1A GP2 GPC6 GPR137C GPR143 GPR149 GPR158 GPR19 GPR3 GPR39 GPR84 GPR87 GPR88 GPRC5A GPRC5D GPSM1 GRAMD2A GREB1L GREM1 GRHL2 GRIA2 GRID2IP GRIK2 GRM4 GRM5 GSC GSDMB GSDMC GSTA2 GTSF1 GTSF1L GUCA1A GUCY2C GZMB H1-2 H2AC12 H2AC6 H2AC8 H2BC11 H2BC12 H2BC21 H2BC26 H2BC5 H3C8 H4C14 H4C8 HAS1 HBE1 HBQ1 HCAR1 HCN1 HDAC2 HECW1 HELLS HELZ2 HENMT1 HEPACAM2 HEPH HEPHL1 HES7 HEY1 HK3 HLA-DOB HLA-F HLTF HMX2 HORMAD1 HOXA1 HOXA10 HOXD10 HOXD11 HOXD13 HPDL HPS3 HPSE HR HRG HRH1 HRK HS6ST3 HSPA12A HTR1D HTR2B HTR2C HTR3A HTR6 HUNK HYLS1 IBSP ICAM1 ICOSLG IDO1 IFI27L2 IFI44 IFNG IFT56 IFT80 IGF2BP1 IGF2BP2 IGF2BP3 IGFBP2 IGFBP6 IGFL1 IGFL3 IGSF9 IHH IKZF3 IL12RB2 IL1RN IL20 IL22RA1 IL22RA2 IL2RA IL2RG IL31RA IL33R IL36R IL38 IL40 ILDR2 IMPA2 IMPDH1 INA INAVA INF2 INHBA INHBE INSL3 IQGAP3 IRF6 IRS1 IRX2 IRX4 IRX5 ISL2 ISM2 ITGA3 ITGA6 ITGB4 ITGB8 ITM2C ITPKA ITPRID2 JAK3 JPH1 JPH3 JUP KANK4 KCNAB2 KCNE2 KCNG1 KCNG3 KCNH2 KCNK1 KCNK12 KCNK5 KCNK9 KCNN4 KCNQ3 KCNS1 KCNS3 KCNT1 KCP KDM5D KHDC1L KHDRBS3 KIAA0319 KIAA1549L KIF18A KIF3C KIF4A KIF7 KIR2DL4 KIRREL1 KIRREL2 KISS1 KISS1R KLC3 KLF14 KLF5 KLHL5 KLK1 KLK10 KLK11 KLK4 KLK6 KLK7 KLK9 KLRG2 KNSTRN KPNA2 KPNA7 KREMEN2 KRT14 KRT15 KRT16 KRT17 KRT19 KRT27 KRT6A KRT6B KRT7 KRT75 KRT78 KRT81 KRT86 KRT9 KRTAP2-1 KRTAP2-2 KRTAP2-4 KRTAP3-1 KRTAP5-5 KRTAP5-7 KRTDAP KSR2 KYNU L3MBTL1 LAD1 LAMA3 LAMA5 LAMB3 LAMP5 LANCL3 LAPTM4B LBX2 LCE1F LCE3D LCK LCN1 LCN15 LCT LCTL LDHC LEMD1 LFNG LGALS2 LGALS3 LHFPL3 LHX1 LHX2 LHX9 LIF LILRA6 LILRB2 LILRB3 LIN28A LIN28B LIPC LIPH LMO1 LMX1B LPAR3 LPCAT4 LPO LRATD2 LRFN4 LRP12 LRP2 LRR1 LRRC14B LRRC15 LRRC17 LRRC2 LRRC31 LRRC43 LRRC4C LRRC52 LRRC56 LRRC8E LRRIQ3 LRRN1 LTA LY6E LYPD6B MAB21L4 MACIR MAD2L2 MAFA MAGEA10 MAGEA11 MAGEA12 MAGEA2 MAGEA4 MAGEA6 MAGEA8 MAGEA9B MAGEB1 MAGEB10 MAGEB16 MAGEB2 MAGEC1 MAGEC2 MAGEC3 MAGED1 MAGEL2 MAL MAL2 MALL MAP4K1 MAP6D1 MAP7D2 MAPK12 MAPK15 MAST1 MAT1A MATCAP2 MBOAT2 MCM8 MCMDC2 MCOLN3 MCTP1 MDFI MDGA2 MDH1 ME1 MED12L MEGF11 MEIOB MELTF MESP1 MET MGST1 MIEN1 MINAR1 MIS18A MKRN3 MLLT11 MME MMP10 MMP13 MMP16 MMP2 MMP28 MMP3 MN1 MOGAT3 MORN3 MPP2 MPZL2 MRC2 MRGPRX3 MROH6 MRPL3 MRTO4 MS4A8 MSC MSH6 MSI1 MSLN MST1R MSX2 MT1G MTCL2 MTHFD1L MTTP MUC1 MUC20 MUC4 MUC5B MUCL1 MUCL3 MX1 MX2 MXRA8 MYB MYBL1 MYBPHL MYEOV MYH10 MYH14 MYLK2 MYMK MYO10 MYO3B MYO5A MYO7B MYOD1 MYOF MYOM3 MYRF MYT1 MZT1 N4BP3 NAT2 NAV3 NBPF15 NBPF4 NBPF6 NCAN NCCRP1 NCMAP NCS1 NDC1 NDRG4 NECTIN4 NEK2 NEK3 NETO2 NEURL3 NGEF NGF NHLH1 NINJ2 NKAIN2 NKAIN4 NKD1 NKPD1 NKX2-3 NKX2-4 NKX2-5 NKX2-8 NLRC5 NLRP4 NLRP7 NMU NOC2L NOCT NOTUM NPBWR1 NPC1L1 NPM1 NPTX2 NPW NQO1 NR6A1 NRP1 NRSN2 NSA2 NT5DC2 NT5E NTSR1 NUDCD1 NUP155 NUP93 NUTM1 NXF2 NXPH2 OAS1 OAS2 OCLN ODAD1 ODC1 ODF2L OGDHL OLFM2 OLFM3 OLIG1 OPRK1 OR1J2 OR56A3 OSER1 OSR2 OTOF OTOR OTX1 OVOL1 P2RX5 P2RY6 P3H3 PABPC1 PABPC3 PADI1 PADI3 PAGE2 PAGE2B PAGE5 PAH PAK6 PALM3 PANX2 PAPLN PAQR5 PARP14 PARPBP PARVB PBX3 PC PCDH1 PCDHGA1 PCDHGA3 PCDHGA5 PCDHGB1 PCDHGB3 PCNX3 PCSK1 PCSK1N PCYT1B PDCL2 PDE3A PDE6G PDE7A PDGFB PDHX PDIA2 PDX1 PDZD7 PDZK1 PEAR1 PEDS1 PEG10 PEX5L PFKFB4 PFKP PFN2 PGAM1 PGBD5 PGD PHACTR3 PHEX PHGDH PHLDA2 PI15 PI3 PIANP PIGX PIPOX PITX1 PITX3 PIWIL3 PKD1L2 PKHD1 PKIA PKN1 PKP1 PKP3 PLA2G10 PLA2G2D PLA2G2F PLA2G7 PLAAT1 PLAAT2 PLAAT3 PLAC1 PLAG1 PLAGL2 PLAUR PLBD1 PLCD3 PLCH1 PLCXD1 PLEC PLEK2 PLEKHD1 PLEKHG4B PLEKHG6 PLEKHS1 PLK1 PLOD1 PLPP4 PLPPR1 PLPPR4 PLXNA1 PLXNA3 PNMA5 PNOC PNPLA1 PNPLA3 PNPLA5 PODNL1 PODXL2 POFUT1 PON1 POPDC3 POU2AF2 POU3F1 POU3F2 POU3F3 POU4F1 POU6F2 PPFIA1 PPFIA2 PPIF PPP1R3D PPP2R2C PPT1 PRAP1 PRB3 PRDM13 PRELID2 PRELID3A PRIM2 PRKAG3 PRMT3 PRMT8 PROCA1 PROK2 PROM2 PRR11 PRR15 PRR27 PRRX2 PRSS21 PRSS22 PRSS23 PRSS33 PRSS50 PRSS8 PSAPL1 PSAT1 PSCA PSG5 PSG6 PSMA8 PSMB9 PSME4 PSMG1 PSORS1C2 PTDSS1 PTGER1 PTGFRN PTH2R PTK6 PTP4A3 PTPN22 PTPRO PTPRZ1 PYCR1 PYGL QPCT QPRT RAB27B RAB38 RAB40B RAB42 RAB4A RADX RAE1 RAET1L RANBP17 RAPGEFL1 RAPSN RASD2 RASGRF1 RAX RBM38 RBP4 RCAN3 RD3 RDH10 RET RFC3 RFLNA RFPL1 RGS22 RGS8 RGS9BP RHBDL2 RHEBL1 RHOD RHOF RIBC2 RIIAD1 RIMS2 RIPPLY3 RLN2 RNASE7 RND2 RNF157 RNF168 RNF182 RNF186 RNF217 RNF24 RNF39 ROS1 RPL10A RPL3 RPL39L RPRM RPS12 RPS23 RPS4Y1 RPUSD4 RSAD2 RSL1D1 RSL24D1 RSPO2 RSPO4 RTL1 RTP2 RUBCNL RUFY4 RUNDC3A RUNX3 RXFP4 RYR1 S100A1 S100A10 S100A14 S100A16 S100A5 S100A6 S100A7A S100A8 S100A9 S100P SAA1 SAA2 SACK1A SACK1B SACK1D SAGE1 SALL1 SALL2 SALL4 SAMD13 SAPCD2 SBSN SCEL SCG2 SCGN SCML2 SCN1A SCN8A SCNN1A SCPEP1 SCX SDC1 SDCBP2 SDR16C5 SEC14L4 SEMA3A SEMA3C SEMA6D SERINC2 SERPINA10 SERPINA6 SERPINB5 SERPINE2 SESN3 SFMBT1 SFN SFT2D2 SFTA2 SFXN4 SH2D1A SH2D5 SH3RF2 SHANK1 SHCBP1 SHCBP1L SHISA3 SHISA9 SHOX2 SI SIGLEC12 SIM1 SIM2 SIX1 SIX3 SIX4 SKP2 SLA2 SLAMF7 SLAMF8 SLC12A1 SLC12A5 SLC12A8 SLC13A5 SLC15A1 SLC16A1 SLC16A10 SLC17A4 SLC17A9 SLC1A4 SLC1A5 SLC1A6 SLC22A1 SLC22A16 SLC25A53 SLC26A9 SLC28A3 SLC29A4 SLC2A1 SLC2A4RG SLC2A6 SLC30A2 SLC30A3 SLC30A8 SLC35D3 SLC38A1 SLC38A3 SLC38A5 SLC39A4 SLC39A5 SLC44A2 SLC44A5 SLC45A4 SLC47A2 SLC4A3 SLC4A5 SLC52A3 SLC5A6 SLC6A11 SLC6A14 SLC6A15 SLC6A17 SLC6A2 SLC6A8 SLC7A10 SLC7A11 SLC7A14 SLC7A5 SLC7A8 SLC9A2 SLC9A4 SLCO1A2 SLCO3A1 SLCO4C1 SLFN13 SLIT1 SLITRK1 SLN SLPI SLURP1 SMC1B SMC2 SMCO4 SMOX SMPD3 SMPDL3B SNAPC1 SNTN SOCS1 SOHLH2 SORCS2 SOX12 SOX15 SP8 SP9 SPACA3 SPACDR SPAG1 SPAG16 SPAG17 SPAG6 SPANXB1 SPATA17 SPATA25 SPC24 SPDEF SPDL1 SPHK1 SPIN3 SPINK6 SPOCK1 SPOCK2 SPON2 SPRR1A SPRR1B SPRR2B SPRR2G SPRR4 SPSB4 SPTA1 SRCIN1 SRD5A1 SRM SSC4D SST SSX1 SSX2 SSX2IP SSX4 ST8SIA2 ST8SIA5 STAG3 STAT1 STK31 STMN3 STPG3 STRA8 STX1A STX3 STXBP5 STYK1 SUCNR1 SULT4A1 SUSD4 SV2A SVOP SYCP2 SYCP2L SYT1 SYT12 SYT13 SYT14 SYT5 SYT7 SYT8 SZT2 TAF9 TAFA3 TAGLN3 TANC2 TAP2 TARS1 TBATA TBC1D24 TBC1D31 TBX10 TBX15 TBX4 TCF15 TCF19 TCHH TCHHL1 TCL1B TDO2 TDRD5 TENM2 TEX15 TEX19 TEX30 TFAP2A TFDP2 TFR2 TH TIGD3 TIGD5 TIMD4 TIMM8A TKTL1 TLL1 TLR9 TLX2 TLX3 TM4SF19 TM4SF20 TM4SF5 TM6SF1 TM6SF2 TMBIM1 TMC5 TMC7 TMED3 TMEFF1 TMEM135 TMEM145 TMEM150B TMEM161B TMEM171 TMEM176A TMEM184A TMEM196 TMEM237 TMEM266 TMEM270 TMEM38A TMEM40 TMEM41A TMEM52 TMEM54 TMEM63C TMEM65 TMEM67 TMEM92 TMPRSS11A TMPRSS3 TMPRSS4 TMSB15A TMT1B TNFRSF11A TNFRSF12A TNNC2 TNNI3 TNNT1 TNNT2 TNR TNS4 TOPBP1 TP53TG3B TP63 TP73 TPTE TPX2 TRIM15 TRIM17 TRIM29 TRIM31 TRIM36 TRIM43 TRIM46 TRIM54 TRIM62 TRIM69 TRIM9 TRNP1 TRPM8 TSHR TSKS TSPAN1 TSPAN18 TSPAN33 TSPY1 TSPY2 TSPY3 TSPY4 TTBK1 TTC39A TTC7B TTLL10 TTLL4 TTLL7 TTYH2 TUBA4A TUBA4B TUBA8 TWIST2 TYRO3 UBD UBE2C UBN2 UBXN7 UCHL1 UCK2 UGT1A1 UGT1A10 UGT1A6 UGT1A7 UGT1A8 UGT1A9 UGT3A1 UGT3A2 UGT8 ULBP1 ULBP3 UNC13D UNC93A UPK1A UPK2 UPK3A UPP1 UQCRH UQCRHL VASH2 VAX1 VAX2 VCX VCX3A VCX3B VDAC1 VEGFC VGLL1 VILL VNN2 VPREB3 VRTN VSIG2 VTCN1 VWA5B1 VWF WASF1 WDHD1 WDR38 WDR54 WDR72 WDR87 WFDC12 WNK1 WNK3 WNT10A WNT11 WNT16 WNT3 WNT3A WNT7B WT1 XAGE2 XDH XIRP1 XK XKR9 YBX2 YEATS2 ZBBX ZBP1 ZBTB8B ZC2HC1A ZFAT ZFHX4 ZFP42 ZFP57 ZIC1 ZIC2 ZIC4 ZIC5 ZMYND10 ZNF114 ZNF117 ZNF215 ZNF229 ZNF239 ZNF28 ZNF280A ZNF320 ZNF367 ZNF462 ZNF468 ZNF488 ZNF525 ZNF556 ZNF560 ZNF648 ZNF716 ZNF883 ZNF93 ZNG1F ZP3 ZP4 ZPR1 ZSCAN10 ZYG11A
Column: oncotarget-08-624-s009.xlsx-Table_S20-1_indicates_that_the_gene_is_both_a_TP53-MW_and_a_TP53-MSN_gene_in_the_correponding_cancer_and_0_indicates_not
Caption: and TP53-MSN gene lists for each of the relevant 19 cancer types described earlier (**Supplementary Table S20**)

Genes (52): ACADVL ADPRM BORCS6 C1QBP CAMTA2 CHD3 CNTROB COPS3 CTC1 CTDNEP1 CTNS DRG2 DVL2 EIF4A1 EIF5A ELAC2 FLII GABARAP GPS2 INPP5K KDM6B KIAA0753 MAP2K4 MED11 METTL16 MIS12 MRM3 MYO1C NAA38 NCOR1 NEURL4 NUP88 OVCA2 PFN1 PHF23 PRPF8 RANGRF RNF167 SENP3 SMG6 SMYD4 SPAG7 SRR TIMM22 TSR1 USP22 VPS53 WDR81 ZBTB4 ZNF18 ZNF286A ZZEF1
Column: oncotarget-08-624-s008.xlsx-Table_14-The_53_genes_whose_expression_positively_correlates_with_TP53_expression_and_which_are_located_in_cytogenetic_bands_chr17p13_11
Caption: expression in 21 cancer types with normal controls (Pearson product-moment correlation, FDR < 0.05). **Supplementary Tables S12 and S13**

Genes (20): ABCC1 ABCC2 ABCC6 ARHGEF25 CIT CYP2D6 DPYD EGFR MAP4 MAST1 NQO1 PARVB PLK1 SLC22A16 SLC28A3 TUBA4A TUBA8 UGT1A1 UPP1 XDH
Column: oncotarget-08-624.nxml--Symbol
Caption: cell lines for each of the 265 compounds mentioned above. We found that BI-2536, GW8**4**  The synthetic lethal genes with TP53 evidenced by the cancer cell line projectPARVBARHGEF25CYP2D6NQO1XDHABCC1ABCC2ABCC6SLC22A16CITSLC28A3MAP4UGT1A1DPYDUPP1PLK1EGFRMAST1TUBA4ATUBA8

Genes (26): BMAL2 BRME1 CALCB CT45A1 CTAG1B CXCL10 DOC2A FOSL1 GJB6 GRM5 HENMT1 HEPHL1 ICAM5 MAGEA10 MAGEA4 MRTO4 MSLN NPTX2 POU6F2 RIBC2 SAGE1 SIX4 SOX12 SPHK1 STPG3 SYT12
Column: oncotarget-08-624-s006.xlsx-Table_S10-27_TP53-MSN_genes_concurrent_in_at_least_five_different_cancer_types
Caption: TP53-MSN genes were obtained by subtraction of TP53-WN2 genes from the TP53-MN gene list (**Supplementary Table S9**)

Genes (1680): ABCA10 ABCA4 ABCB11 ABCC11 ABCC3 ABCF1 ABCG4 ABCG8 ABL1 ABTB1 ACAN ACAT1 ACOXL ACSM2A ACSS3 ACTA2 ACTBL2 ACTL7A ACTL9 ACVR2B ADAM11 ADAM19 ADAMTS1 ADAMTS12 ADAMTS16 ADAMTS17 ADAMTS9 ADAMTSL1 ADCY10 ADCY3 ADCY5 ADGRA1 ADGRA2 ADGRA3 ADGRB1 ADGRF4 ADGRG4 ADGRG7 ADGRV1 ADNP ADPGK ADRA1A ADSS2 AFDN AFF2 AFF4 AGBL1 AGBL2 AGXT2 AHCYL1 AIFM1 AIFM2 AK8 AK9 AKAP12 AKAP13 AKAP5 AKR1C8 AKR7A2 ALDH16A1 ALDH1A3 ALG13 ALG6 ALMS1 ALOX5 ALPK3 AMER2 AMOT ANG ANK2 ANK3 ANKRD12 ANKRD13A ANKRD18A ANKRD24 ANKRD26 ANKRD30A ANKRD33 ANKRD55 ANO2 ANO3 AP1G2 AP1M1 AP1S3 AP3S2 APBA2 APOB AQP5 ARAP2 ARC ARF1 ARFGEF2 ARHGAP18 ARHGAP35 ARHGAP39 ARHGAP40 ARHGAP5 ARHGEF1 ARHGEF10L ARHGEF11 ARHGEF19 ARHGEF2 ARHGEF28 ARHGEF5 ARHGEF6 ARID1A ARID2 ARID4B ARL3 ARMC3 ARMH3 ARSF ASB11 ASB15 ASB4 ASIC1 ASPNAT ASTE1 ASTL ASXL1 ASXL2 ASXL3 ATF7IP ATG14 ATG16L1 ATG4C ATOSA ATP10B ATP11B ATP11C ATP13A5 ATP1B4 ATP2A2 ATP2B2 ATP2B3 ATP2C1 ATP6AP2 ATP6V1C1 ATP6V1G3 ATP9B ATRNL1 ATXN7L1 AURKB AURKC B3GALT5 B4GALNT1 B4GALNT3 B4GALT3 BAAT BABAM1 BACH1 BAGE4 BAIAP2L1 BBS12 BBS7 BCAN BCAR3 BCHE BCLAF1 BCO1 BCOR BCORL1 BDKRB2 BECN1 BICD1 BICRAL BLTP1 BLZF1 BMP10 BMP5 BMP6 BMPER BMS1 BNC2 BOC BOD1L1 BPIFB2 BPTF BRCC3 BRINP3 BRMS1 BRPF1 BRS3 BRWD3 BSN BTBD16 BTBD8 BTD BUB1 BUB3 C10orf120 C1RL C1orf105 C2 C22orf42 C3 C4BPB C5 C6orf118 C7 C9orf43 C9orf78 CACNA1A CACNA1B CACNA1E CACNA1G CACNA1S CACNA2D3 CACNA2D4 CACNG1 CACNG2 CACNG4 CAD CADM2 CADM3 CADPS CAGE1 CALB2 CALD1 CALHM3 CALR CAMK1G CAMK4 CAMKK1 CAMKMT CAMKV CAMSAP1 CAMTA1 CAND1 CAPG CAPN6 CAPRIN2 CAPS CARD18 CASP10 CASZ1 CATSPER4 CATSPERT CBFB CBL CBX5 CBX7 CC2D2A CCBE1 CCDC136 CCDC150 CCDC171 CCDC180 CCDC186 CCDC24 CCDC32 CCDC33 CCDC57 CCDC60 CCL11 CCL16 CCL20 CCL21 CCNG2 CCZ1 CD109 CD1B CD320 CD70 CD74 CDC42 CDH16 CDH23 CDH24 CDH4 CDHR2 CDK11A CDK13 CDON CEACAM19 CEBPA CEBPE CECR2 CELSR1 CELSR3 CENPB CENPF CENPN CEP170 CEP290 CFAP20DC CFAP300 CFAP46 CFAP54 CFAP61 CFAP77 CFHR2 CFLAR CGN CHD4 CHIC2 CHIT1 CHRNB2 CHST6 CIART CIC CILP2 CIMIP2A CKAP4 CLCN1 CLCN6 CLDN11 CLDN14 CLDN18 CLEC18B CLIP2 CLPX CLVS2 CMYA5 CNGA3 CNOT3 CNOT6 CNOT6L CNTLN CNTN5 CNTN6 CNTNAP4 CNTNAP5 COL11A2 COL12A1 COL16A1 COL19A1 COL22A1 COL25A1 COL27A1 COL2A1 COL5A3 COL7A1 COL9A1 COMMD5 COPS2 CORIN COX10 CPNE3 CPXM2 CR1 CRB1 CRISPLD1 CRISPLD2 CROCC CSF3R CSH2 CSMD1 CSMD3 CSPG4 CSRNP1 CSRNP2 CSTF2T CTCF CTNNA2 CTNNA3 CTSG CTTNBP2NL CUBN CUEDC1 CUL1 CUL3 CUL9 CXCL10 CXorf58 CYBB CYBRD1 CYLC1 CYP26A1 CYP2F1 CYP4A22 CYP4F12 CYP4F2 CYP4F8 DAAM2 DAB2 DAG1 DAGLA DAGLB DAOA DAXX DAZAP2 DBX2 DCAF1 DCAF6 DCAF8 DCDC1 DCHS2 DCLK1 DCPH1 DCSTAMP DCT DCTD DCTN1 DDHD1 DDR2 DDX1 DDX11 DDX17 DDX23 DDX41 DDX53 DDX60 DESI1 DEUP1 DHTKD1 DHX32 DHX34 DIAPH2 DIO2 DIPK1A DIS3 DLC1 DLD DLGAP3 DLX3 DMD DMRT3 DNAH10 DNAH11 DNAH3 DNAH5 DNAH9 DNAI1 DNAJA3 DNAJC7 DNM2 DNMT1 DNMT3A DNMT3B DOCK1 DOCK10 DOCK2 DOCK4 DOCK5 DOCK8 DOCK9 DOK2 DOP1B DOT1L DPP3 DRD2 DROSHA DSCAM DSCAML1 DSG2 DST DTX4 DUOX1 DUOXA2 DUSP1 DUSP26 DYNC1H1 DYNC2H1 DYNLT2 DYRK4 DYSF E2F8 ECM2 EDC4 EDIL3 EED EFCAB12 EFCAB6 EGFL8 EGFLAM EGFR EGLN2 EHD1 EHD2 EHHADH EIF4B ELANE ELAVL4 ELF1 ELF4 ELF5 ELL ELMOD1 ELN ELOA2 ENC1 ENPEP ENTPD1 EP400 EPAS1 EPB41L3 EPB41L5 EPGN EPHA10 EPHA2 EPHA3 EPHA7 EPHA8 EPHB1 EPPK1 ERICH6 ESCO2 ESM1 ETF1 ETFRF1 ETV3 ETV6 EVA1A EWSR1 EXD1 EXOC2 EYA4 EZH2 EZR FAIM2 FAM171A1 FAM193A FAM47A FAM47B FAM90A1 FANCC FANCI FANCM FASTKD3 FAT1 FAT2 FAT3 FAT4 FBN1 FBN2 FBXL18 FBXL7 FBXO11 FBXO30 FCGBP FCHSD1 FEZF2 FFAR1 FGD6 FGL2 FILIP1 FKBP11 FKBP8 FKTN FLG FLNC FLRT1 FLRT2 FLT1 FLT3 FN1 FNDC1 FNIP2 FOXP1 FOXP4 FPR1 FRAS1 FREM2 FRMD8 FRMPD3 FRYL FRZB FSD2 FYB2 FZD1 G6PC1 GABBR1 GABRA4 GABRB1 GABRG2 GABRG3 GABRR1 GALNT17 GALNT18 GALNT2 GALNT7 GALNTL6 GANC GAS7 GATA2 GATAD2B GBP1 GBP4 GCAT GCLM GCM2 GCN1 GDF10 GDF5 GDPD4 GDPD5 GEMIN4 GIGYF2 GJA4 GJB3 GJB4 GLI1 GLIS3 GLRA1 GNA15 GNAI2 GNB1 GNPTAB GNRHR GOLM2 GPATCH8 GPBP1 GPM6A GPR101 GPR183 GPR6 GPR78 GPR88 GPRC5B GPRC6A GPX2 GRB10 GREB1 GREM2 GRID1 GRIK2 GRIK3 GRIK4 GRIP1 GRK2 GRM3 GRM7 GRM8 GRWD1 GSTCD GSTK1 GSTM3 GTF3A GUCA2A GUCY2C GUCY2D GXYLT1 GYG2 GZMB H3-4 H3C4 HADH HAO1 HCFC1 HCLS1 HCN1 HCN4 HDAC2 HDAC3 HDGF HEATR4 HECW1 HELZ HERC1 HERC2 HIVEP1 HIVEP2 HJURP HK1 HKDC1 HLA-B HLA-DRB1 HMCN1 HNRNPK HNRNPUL1 HOOK3 HPS5 HS3ST1 HSD17B1 HSD3B1 HSPA13 HSPA4 HSPB7 HSPG2 HTR5A HYAL4 HYDIN IDH1 IDH2 IFI44 IFT56 IGHMBP2 IGSF21 IGSF5 IGSF9B IKZF1 IKZF3 IKZF4 IL17RD IL1R1 IL32 IL36R ILDR1 ILRUN IMMP2L IMPG2 INKA2 INS-IGF2 INTS13 IPO7 IQCN ISLR ITGA10 ITGA8 ITGAV ITGAX ITGB5 ITIH2 ITPR1 ITPR3 JAK2 JAK3 JAM2 JMJD1C KALRN KANK1 KANSL1 KANSL1L KAT2B KAT6B KATNAL2 KCNA1 KCNA3 KCNA4 KCNA5 KCNE3 KCNH2 KCNH5 KCNH8 KCNJ6 KCNK13 KCNK9 KCNN3 KCNQ2 KCNQ3 KCNT1 KCNT2 KCNU1 KDM1A KDM2B KDM3B KDM6A KDM8 KDR KHDRBS3 KIAA1217 KIAA1549L KIDINS220 KIF1C KIF27 KIF2B KIT KLF15 KLHDC3 KLHDC7A KLHL12 KLHL18 KLHL2 KLHL29 KLHL4 KLHL5 KLK7 KLRK1 KMT2C KNL1 KPRP KRAS KRT13 KRT19 KRT2 KRT20 KRT27 KRT37 KRT74 KRT75 KRT77 KRT79 KRTAP10-7 KRTAP10-8 KRTAP24-1 KRTAP26-1 KRTAP4-2 KSR2 LAMA1 LAMA2 LAMA3 LAMA5 LAMC1 LARP4B LARS1 LAS1L LCE1B LDLRAD3 LEO1 LGTN LHCGR LIAT1 LILRB2 LIMA1 LIMS2 LMOD1 LNX1 LONRF1 LPA LRBA LRCH3 LRFN3 LRIF1 LRIG3 LRIT1 LRP1B LRP4 LRP5 LRRC15 LRRC2 LRRC37B LRRC4 LRRC40 LRRC43 LRRC47 LRRC58 LRRFIP1 LRRN2 LRRTM2 LRWD1 LTA4H LTBP3 LUZP2 LZTS1 MAEL MAGEL2 MAGI1 MAGI2 MAGI3 MAL MAP1B MAP2 MAP6 MAP7D2 MAPK1 MAPK9 MAPKBP1 MASP1 MAT1A MAU2 MAX MBOAT1 MBTPS1 MCHR2 MCM10 MDFI MDH1B MDM2 MEA1 MECR MED12 MED14 MED21 MED24 MEFV MEGF10 MEGF11 MEGF8 MEPE METTL3 MEX3B MEX3C MFN1 MFSD6 MGA MGAM MGAT4C MGAT5B MGLL MICAL2 MICALL1 MIER3 MINPP1 MKX MLIP MMP25 MNDA MOK MORC3 MPDZ MPI MPL MPND MRE11 MROH2B MSH6 MSR1 MSRB1 MST1 MST1R MT-ATP6 MT-CO1 MT-CO2 MT-CO3 MT-CYB MT-ND1 MT-ND2 MT-ND4 MT-ND5 MTA2 MTCL1 MTCL3 MTMR3 MTMR8 MTUS1 MTUS2 MUC16 MUC17 MUC5B MUC6 MXRA5 MYB MYBL2 MYBPH MYBPHL MYC MYCBP2 MYCL MYEOV MYF5 MYF6 MYH14 MYH15 MYH4 MYH6 MYLK MYLK2 MYO16 MYO18B MYO1F MYO3A MYO5B MYOC MYOM3 N4BP1 NAA15 NAALADL2 NAE1 NAGPA NALCN NALF1 NANOS2 NAPA NAPSA NAV1 NAV2 NBAS NBEAL1 NCAPG NCCRP1 NCKAP5 NCOA3 NCOA7 NCR1 NDUFA13 NEB NECAB2 NEFH NELL1 NEMF NES NEURL4 NF1 NFKBIZ NHLRC2 NID2 NIN NIPBL NIPSNAP1 NKRF NLRC4 NLRP11 NLRP8 NME9 NMNAT2 NMUR2 NOMO2 NONO NOS1 NOTCH1 NOTCH2 NOX3 NPAS4 NPC1 NPM1 NPM2 NPNT NR2E1 NRAP NRAS NRCAM NRF1 NRK NRXN1 NRXN3 NTRK3 NTSR2 NUBP2 NUGGC NUMA1 NUP93 NWD2 NXF2B NXF3 NYX OBSCN OGDHL OIT3 OLFML3 OPN5 OPRM1 OR10W1 OR11H12 OR13H1 OR1C1 OR1J2 OR2AG1 OR2AJ1 OR2M2 OR2M3 OR2T10 OR2Y1 OR3A2 OR4B1 OR4C15 OR4C6 OR4Q3 OR51A7 OR51L1 OR51S1 OR52D1 OR52E8 OR5AR1 OR5AS1 OR5K3 OR5M1 OR5P2 OR5W2 OR6A2 OR6B2 OR7D4 OR8A1 OR8B12 OR8H2 ORAI1 OSBP2 OTOA OVGP1 OXA1L P2RY2 PA2G4 PABPC3 PADI2 PAPPA2 PARD3 PARP14 PARP2 PARP4 PARP6 PAX3 PC PCDH1 PCDH11X PCDH15 PCDH19 PCDHA1 PCDHA13 PCDHA4 PCDHA6 PCDHA8 PCDHB1 PCDHB11 PCDHB12 PCDHB16 PCDHB3 PCDHB6 PCDHB9 PCDHGA10 PCDHGA2 PCDHGA3 PCDHGA5 PCDHGA9 PCDHGC4 PCLO PCSK5 PDC PDCD2L PDCL3 PDE4A PDE6A PDGFRA PDGFRB PDK4 PDS5B PDXDC1 PEAR1 PEX13 PGBD1 PGM3 PHACTR1 PHF6 PHIP PHLPP1 PI4KA PIK3CB PIP4P2 PIWIL4 PKD1L2 PKD1L3 PKD2L1 PKHD1 PKHD1L1 PKIB PKNOX1 PLA2G2D PLA2G4C PLA2G4D PLCE1 PLCH2 PLCZ1 PLEC PLEKHG2 PLEKHG5 PLEKHH1 PLG PLIN1 PLOD1 PLPP1 PLPPR4 PLRG1 PLXNA3 PLXNA4 PLXNB1 PLXND1 PMPCB PNPLA7 POC1A POLA2 POLDIP3 POLE2 POLR2E POLR3B POM121C POM121L12 POSTN POU5F1 POU6F1 POU6F2 PPIC PPL PPP1R3A PPP1R9A PPP2R2B PPP4R3A PPWD1 PRAMEF11 PRAMEF2 PRDM16 PRDM9 PRELP PRF1 PRICKLE2 PRKAA2 PRKCG PRKD1 PRKD3 PRODH2 PROSER3 PRP4K PRPF3 PRPF8 PRR13 PRR23E PRSS27 PRSS3 PRSS35 PRUNE2 PRX PSD3 PSG3 PSG7 PSG9 PSME4 PTAR1 PTCH1 PTPN11 PTPN14 PTPN5 PTPRD PTPRE PTPRG PTPRJ PTPRN PTPRN2 PTPRT PUS1 PXDNL PXYLP1 PYGO2 PZP QRICH2 R3HCC1L R3HDM1 RAB11FIP1 RAB15 RAB17 RAB23 RAB25 RAB36 RAB5IF RAD21 RALGAPA2 RAP1B RAP1GDS1 RAPGEF2 RASSF7 RASSF9 RBBP4 RBFOX2 RBKS RBM41 RBM44 RBM46 RBMS1 RBMX RCAN2 RCC2 REC114 RELN RERE RET RFC1 RFC3 RFX3 RFX4 RGL1 RGS8 RHBDF2 RIBC2 RIF1 RIMS1 RIN1 RIN2 RIPOR1 RIPPLY1 RIT1 RMDN1 RNASE9 RNF111 RNF157 RNF213 RNF25 ROBO2 RP1 RP1L1 RPL27A RPL32 RPL4 RPL6 RPL9 RPS10 RPS3A RPS6KA6 RREB1 RSRC2 RTL9 RTN4RL1 RUBCNL RUFY1 RUNX1 RUNX1T1 RYR1 RYR3 SACK1A SACS SAGE1 SALL1 SAP130 SAXO2 SBF2 SBSPON SCAF8 SCAND3 SCARA3 SCARA5 SCARB1 SCEL SCIN SCML2 SCN1A SCN3A SCRIB SCTR SCUBE2 SCUBE3 SDK1 SDK2 SDR42E1 SECISBP2L SEL1L2 SELENBP1 SELPLG SEMA3A SEMA4A SEMA6D SEMA7A SENP7 SERPINA12 SERPINA9 SERPINB12 SERPINB4 SETBP1 SETD2 SF3B1 SFXN2 SH2B3 SH3BP4 SH3TC2 SHANK1 SHC1 SHQ1 SHROOM2 SI SIDT2 SIGLEC1 SIMC1 SKOR1 SLAMF7 SLC12A1 SLC12A3 SLC13A1 SLC15A1 SLC16A14 SLC17A3 SLC17A7 SLC18A1 SLC18A2 SLC1A1 SLC24A3 SLC24A4 SLC25A11 SLC25A35 SLC25A52 SLC26A2 SLC26A3 SLC27A3 SLC27A6 SLC2A9 SLC30A6 SLC37A2 SLC38A12 SLC38A6 SLC39A5 SLC43A1 SLC45A2 SLC4A3 SLC51A SLC6A20 SLC6A9 SLC7A13 SLC7A7 SLC9D1 SLCO3A1 SLCO5A1 SLCO6A1 SLFNL1 SLITRK1 SLPI SLTM SMAD9 SMARCA2 SMARCC2 SMC1A SMC3 SMC5 SMCHD1 SMG1 SMOC2 SMURF2 SNCAIP SNED1 SNRNP200 SOHLH1 SON SORBS2 SORCS3 SOS1 SOX5 SPACA1 SPAM1 SPATA21 SPDEF SPDYA SPEG SPEN SPESP1 SPG11 SPHKAP SPMAP2 SPRR4 SPTB SPTBN5 SPTLC2 SREBF2 SRPX SRRM1 SRRM2 SRSF2 SRSF6 SSC4D SSTR4 ST8SIA2 ST8SIA4 STAG2 STC2 STEAP1 STEAP2 STK32A STK33 STK36 STK39 STRC STRIP2 STRN STT3B STX3 STXBP5L SUDS3 SUGCT SULF1 SULT1B1 SULT1C2 SUMO2 SUPT20H SUPT5H SUSD5 SUZ12 SV2A SYNE1 SYNE4 SYNGAP1 SYNGR4 SYNJ1 SYNPO2 SYPL2 SYT1 SYT15 SYT17 SYTL4 SYTL5 TACC2 TACR3 TAFA4 TANC2 TAS1R1 TAS2R38 TASOR2 TBC1D10A TBC1D2 TBC1D21 TBC1D32 TBC1D4 TBC1D8 TBC1D8B TBX15 TBX18 TCAF1 TCEAL1 TCEAL3 TCEAL6 TCEANC TCERG1L TCF4 TCHHL1 TCL1A TDRD10 TEK TEKT4 TENM2 TET1 TET2 TEX19 TFAM TFDP3 TGFBI TGM5 TGM6 THOC5 THRAP3 THRB TJAP1 TJP1 TKTL1 TLCD3B TLE6 TLR4 TM6SF1 TM9SF4 TMCO5A TMEM108 TMEM132C TMEM151B TMEM169 TMEM18 TMEM198 TMEM200A TMEM205 TMEM255B TMEM268 TMEM47 TMPRSS13 TMPRSS15 TMTC2 TMTC4 TNC TNNC2 TNR TNRC18 TONSL TOP3B TOX3 TP53 TP73 TPH1 TPO TPRG1 TPTE2 TRA2B TRAM1L1 TRIM24 TRIM45 TRIM48 TRIO TRIP4 TRNT1 TRO TROAP TRPC1 TRPC4AP TRPM3 TRPM4 TRPM8 TSGA10IP TSHZ3 TSKS TSKU TSPAN2 TSPYL5 TTBK1 TTC3 TTC39A TTLL2 TTLL5 TTN TUBA1A TUBA3C TUBGCP6 TUFT1 TUSC3 TYRO3 U2AF1 U2AF1L4 U2AF2 UBE2R2 UBN2 UBP1 UBR3 UGCG UGT1A10 UNC45B UNC5B UPF1 UQCC1 UQCR10 USB1 USP10 USP11 USP24 USP34 USP36 USP44 USP48 USP6 USP9X UTS2 VARS1 VARS2 VASH1 VCAM1 VCAN VIPR1 VLDLR VPS13B VPS13C VPS13D VPS26B VPS72 VRK3 VWA3B VWCE WAC WAPL WDR27 WDR35 WDR64 WDR87 WEE1 WEE2 WIPF1 WLS WNK1 WNK3 WNK4 WRN WSCD1 WSCD2 WT1 XIRP1 XIRP2 XKR4 YEATS2 ZBED4 ZBTB33 ZBTB7B ZC3H18 ZC3H8 ZC3HC1 ZDHHC11 ZFC3H1 ZFHX2 ZFHX3 ZFHX4 ZFP42 ZFP69 ZMAT1 ZMYND10 ZNF133 ZNF197 ZNF213 ZNF229 ZNF236 ZNF254 ZNF260 ZNF275 ZNF276 ZNF311 ZNF324B ZNF34 ZNF37A ZNF394 ZNF420 ZNF43 ZNF460 ZNF462 ZNF473 ZNF485 ZNF486 ZNF502 ZNF518B ZNF548 ZNF616 ZNF638 ZNF646 ZNF648 ZNF677 ZNF681 ZNF687 ZNF689 ZNF721 ZNF75D ZNF783 ZNF827 ZNF875 ZNF99 ZNRD2 ZPBP ZSCAN21 ZSCAN5A ZYG11A
Column: oncotarget-08-624-s002.xlsx-LAML-Gene_symbol
Caption: each cancer type, we ranked the affected genes in decreasing order of mutation rate (**Supplementary Table S1**)

Paper: PMC5352183 (part 1 of 2)
